Paper: PMC7216626
Source: Rummagene, which extracts columns of genes from supplementary tables. Genes are given as human symbols even where the study used another organism, and not in the table's order.

Column: 12915_2020_Article_786.nxml--Unnamed_0
Caption: and lowest values of π (0.003 or less) and lack non-synonymous mutations. In contrast, COX**1**  Genetic diversity of mitochondrial CDSsATP6ATP8ATP9COBCOX1COX2COX3VAR1
Genes (5): MT-ATP8, MT-ATP6, MT-CO2, MT-CO3, MT-CO1
